Paper: PMC10149808
Gene lists read by software from the paper's tables and supplementary files (Rummagene). Names were converted to human gene symbols, whatever the organism studied; row order is not kept.

Column: Data_Sheet_1.DOCX-2-Gene
Caption: comparisons were made between age groups. Each group consisted of 3 biological replicas (see **Supplementary Table S1**)  Click here for additional data file
Genes (23): SLC30A2 SLC30A6 SLC39A14 SLC39A11 SLC30A8 SLC39A8 SLC39A12 SLC39A10 SLC39A5 SLC39A3 SLC39A7 SLC30A5 SLC30A1 SLC30A10 SLC39A9 SLC30A7 SLC39A13 SLC39A6 SLC30A9 SLC39A1 SLC39A4 SLC30A3 SLC30A4

Column: Data_Sheet_1.DOCX-3-Unnamed_0
Caption: comparisons were made between age groups. Each group consisted of 3 biological replicas (see **Supplementary Table S1**)  Click here for additional data file
Genes (7): ATP1A2 ATP1A1 ATP1B4 ATP1B1 ATP1A3 ATP1B3 ATP1B2
